Paper: PMC3367865
Gene lists read by software from the paper's tables and supplementary files (Rummagene). Names were converted to human gene symbols, whatever the organism studied; row order is not kept.

Column: v1.xml-Table_5-Early_detection
Genes (14): APC CDH13 DAPK1 DNMT1 FHIT GATA5 GSTP1 MAGEA1 MAGEB2 MGMT RASSF1 RASSF5 RUNX3 TCF21

Column: v1.xml-Table_5-Prognostic_marker
Genes (21): APC CADM1 CDH1 CDH13 CXCL12 DAPK1 DLEC1 ESR1 FHIT IGFBP3 MGMT MLH1 MSH2 PTEN PYCARD RASSF1 RRAD RUNX3 SPARC TIMP3 WIF1
